Gene lists read by software from the paper's tables and supplementary files (Rummagene). Names were converted to human gene symbols, whatever the organism studied; row order is not kept.

Genes (671): AFAP1L2, MAT1A, PRDX3, GDF2, RTKN2, MINDY3, GAD2, OGA, PANK1, PDE6C, PDCD4, FRA10AC1, TYSND1, SAR1A, ELOVL3, MYOF, CALY, ZNF25, GPR158, WBP1L, DPCD, SEC31B, NPM3, STOX1, JAKMIP3, LRRC18, INPP5A, LRIT1, WASHC2C, ARHGAP12, JCAD, TLL2, CHAT, PKD2L1, CTBP2, PSTK, LARP4B, ADO, FAM204A, PI4K2A, IL2RA, PLAC9, ARID5B, GJD4, SHTN1, ADRA2A, SYT15, RAB11FIP2, IFIT1, SLC68A1, NT5C2, CCDC6, SORCS3, VPS26A, MKI67, ARMC3, TIMM23, CPEB3, ACBD7, ZNF487, IL15RA, BEND7, DNA2, DYDC1, TCTN3, DDX21, ANXA11, BMPR1A, EBF3, OLAH, FAM53B, KCNIP2, ADRB1, ALDH18A1, UCMA, LIPN, ZNF32, NHLRC2, NSMCE4A, CISD1, BORCS7, BTRC, ZNF511, RSU1, SEC24C, CDK1, ITGA8, ADAM8, SPRN, PPP2R2D, GFRA1, TUBGCP2, EPC1, VSTM4, FRMD4A, LRRTM3, MAPK8, ENO4, PPP3CB, TET1, ACADSB, MRC1, BUB3, MXI1, FAM149B1, WAC, PLEKHA1, FRG2B, TRIM8, LIPJ, IDI1, PRLHR, DUSP5, ADGRA1, CHST15, DNAJC1, AKR1C8, PRPF18, CUL2, CYP26A1, SMC3, POFUT4, SLC29A3, PRAP1, SEMA4G, DCLRE1A, HMX2, SLC39A12, NEBL, DHX32, HPS1, ARL5B, CHST3, A1CF, HSPA12A, SLC25A28, NEUROG3, EIF4EBP2, ACTR1A, ANKRD22, ITIH2, PHYHIPL, GOLGA7B, PAOX, RET, RRP12, CDHR1, AKR1C4, TACR2, ANTXRL, ZNF518A, DENND10, DOCK1, DIP2C, MAP3K8, DUX4, UCN3, KLLN, LRRC20, HKDC1, FUOM, NUDT5, CYP2C8, CALHM2, SLK, ARHGAP21, FAM241B, HMX3, FAM25A, ABCC2, RAB18, VENTX, KIF20B, GTPBP4, ERCC6, IFIT3, CYP2E1, HK1, FAM24A, MMP21, VDAC2, MYPN, PRF1, DNAJC12, TASOR2, ATE1, COMTD1, CWF19L1, PITRM1, ZFAND4, ZNF37A, SLC18A2, PCGF6, LDB1, GOT1, ZWINT, ADK, TECTB, BCCIP, ECHDC3, FRAT2, HOGA1, HABP2, PAX2, TSPAN15, HHEX, ITIH5, PDZD7, ANAPC16, TMEM236, CACUL1, NUTM2D, ACSM6, SFXN3, PLXDC2, UPF2, GRID1, ASAH2, ARHGAP22, ANK3, EXOSC1, CFAP70, TMEM72, PNLIP, ARL3, TIAL1, AGAP5, ZNF33A, GDI2, FAM25C, MYOZ1, LDB3, EMX2, GSTO2, ALOX5, CCDC3, C10orf120, FAM13C, MARVELD1, BMS1, CEP55, MINPP1, ABRAXAS2, COMMD3, BLOC1S2, SRGN, GPR15LG, C10orf95, FAM25G, SNCG, NPFFR1, NMT2, LYZL1, AKR1E2, BLNK, STN1, PTPN20, GPR26, CFAP58, SGPL1, PFKP, NUDT13, SORCS1, SHLD2, FBXL15, OPN4, ENKUR, RNLS, DNMBP, CHCHD1, ZNF239, STAMBPL1, SPOCK2, C10orf71, VWA2, MCM10, SLC25A16, ARHGAP19, ECD, SEPHS1, FXYD4, ZDHHC16, PAPSS2, LCOR, KNDC1, PLA2G12B, KCNK18, NOC3L, LIPF, C10orf90, BTAF1, IKZF5, ERLIN1, PNLIPRP2, OR13A1, ZMIZ1, VCL, FANK1, LRIT2, PDSS1, RASGEF1A, HTR7, ANKRD2, DNAJB12, INA, PGBD3, WNT8B, POLR3A, NEURL1, NDUFB8, WDFY4, PPRC1, NRP1, GPAM, CELF2, KAZALD1, AP3M1, SPMIP5, MRPS16, ACTA2, NSUN6, UNC5B, CC2D2B, GRK5, HNRNPH3, VSIR, UTF1, PDZD8, REEP3, PRKCQ, USP54, AKR1C1, CALML3, SFTPA1, FBXW4, CRTAC1, SFRP5, CAMK1D, NKX1-2, CXCL12, POLL, AGAP9, TUBB8, DYDC2, DRGX, C10orf105, DDX50, CCAR1, CPXM2, P4HA1, CNNM1, ADD3, SHOC2, CSTF2T, R3HCC1L, CFAP43, NDST2, ACSL5, OPALIN, TFAM, IFIT5, NUTM2A, CAMK2G, IDI2, RPS24, CALML5, ATOH7, WAPL, PTER, AGAP4, OAT, CPN1, ITGB1, FAM170B, ZNF33B, ENTPD7, SFXN4, PTPRE, ZSWIM8, SFR1, ATP5F1C, EDRF1, FOXI2, PYROXD2, MPP7, MSMB, ZFYVE27, ARMH3, ST8SIA6, CLRN3, FAM171A1, HTRA1, DUSP29, CUZD1, PNLIPRP1, TCERG1L, PRTFDC1, DNAJC9, DDIT4, MYO3A, SLIT1, KIN, AKR1C2, SYNPO2L, NRAP, SLC35G1, RPP38, KLF6, IFIT2, NRBF2, C1QL3, RHOBTB1, CYP26C1, MTG1, CALHM1, BMI1, TM9SF3, VIM, ATAD1, AVPI1, NET1, UROS, SVIL, IFIT1B, PGAM1, PTCHD3, PIP4K2A, EIF3A, CACNB2, GBF1, MCMBP, DMBT1, WDR11, INSYN2A, ECHS1, RBM17, CDNF, YME1L1, ITPRIP, GSTO1, HPS6, SFTPD, MGMT, CSGALNACT2, OIT3, MTPAP, RPP30, ANXA8, CYP2C9, CFAP46, MACROH2A2, CCSER2, TBATA, INPP5F, SH3PXD2A, PROSER2, ADIRF, TAF5, SFXN2, NODAL, SGMS1, ATP5MK, PSD, COX15, KIF11, ZEB1, LGI1, PPIF, MASTL, BNIP3, DPYSL4, ZRANB1, FRAT1, PNLIPRP3, GLRX3, PSAP, HECTD2, MBL2, DEPP1, MICU1, TMEM273, PLPP4, COL17A1, PHYH, PITX3, HERC4, DCLRE1C, C10orf67, BAMBI, WASHC2A, ADARB2, PBLD, LRMDA, PDCD11, DHTKD1, EXOC6, PLAU, AKR1C3, ANXA8L1, NPS, ASAH2B, C10orf53, BAG3, CH25H, TMEM26, SLF2, HSPA14, PTF1A, SPAG6, C10orf62, LIPK, FAM24B, CNNM2, RGS10, ASCC1, ARMS2, SYCE1, ACBD5, ADAM12, MSRB2, KCNMA1, PFKFB3, FHIP2A, GLUD1, XPNPEP1, ZDHHC6, CALHM3, BBIP1, GDF10, CASP7, ENTPD1, IPMK, MSS51, VTI1A, ANKRD16, C10orf88, ANKRD26, TEX36, WDR37, GPRIN2, HNRNPF, SKIDA1, ZNF22, UBE2D1, HACD1, ODAD2, CREM, COL13A1, PCBD1, VAX1, EBLN1, EEF1AKMT2, PDLIM1, DLG5, CCNY, NOLC1, ASB13, CABCOCO1, CCDC186, TUBAL3, NKX6-2, ZCCHC24, RUFY2, PARD3, COMMD3-BMI1, ZNF503, TBC1D12, CYP2C18, CDC123, ADAMTS14, TSPAN14, ZNF438, FBH1, FRMPD2, FGF8, NKX2-3, PRXL2A, CHUK, LIPA, ZNF248, AGAP6, FAS, SLC16A9, NFKB2, ANKRD1, FFAR4, HELLS, TRDMT1, DNTT, OGDHL, THNSL1, PARG, LBX1, SORBS1, MMS19, RGR, RBP4, SCD, SLC18A3, LRRC27, CDH23, LIPM, TACC2, EGR2, HIF1AN, SEC23IP, KIF5B, SUPV3L1, EIF5AL1, FGFBP3, OTUD1, STAM, ZNF365, SLC16A12, AS3MT, MRPL43, MCU, SH2D4B, TRUB1, ANKRD30A, RASSF4, KIFBP, CUEDC2, CCDC172, SFTPA2, MMRN2, GHITM, MEIG1, SEC61A2, TLX1, PIK3AP1, NANOS1, SAMD8, PPA1, LOXL4, CUTC, RBM20, DKK1, OPTN, MORN4, IDE, MKX, PLCE1, CUBN, FAM107B, PCGF5, LHPP, PALD1, ZNF485, TNKS2, RBP3, BICC1, CYP17A1, UBTD1, STK32C, ABI1, ANXA7, PLEKHS1, AIFM2, CCNJ, LYZL2, ABLIM1, PPP1R3C, LZTS2, ZNF488, CCDC7, USP6NL, BTBD16, APBB1IP, FZD8, CYP2C19
Column: NIHMS517488-supplement-5.xlsx-del_genes_annotated_LAML_txt-10p15_3
Caption: to 95 in endometrial cancer; 42% were amplification peaks and 58% were deletion peaks; **Supplementary Table 3**

Genes (752): TPPP3, TIGD7, MSLN, MLST8, KIF22, DBNDD1, TK2, RAB40C, PRSS33, SNAI3, CHMP1A, TELO2, NDE1, ARHGAP17, TRAP1, KATNIP, SLC38A7, NME4, BEAN1, ZSCAN32, CYB5B, CNEP1R1, PDPK1, TVP23A, NKD1, CENPT, ZNF276, TPSAB1, MLYCD, CBFA2T3, PRKCB, ZC3H7A, TMEM231, UMOD, SULT1A2, ZNF597, MT2A, SF3B3, MT1A, SLC5A2, PHKG2, MVD, NSMCE1, NMRAL1, PHLPP2, SLC5A11, CORO7, CCL22, TMEM204, BRICD5, HAPSTR1, GINS3, C16orf86, KCTD19, IL17C, COG8, MGRN1, VPS4A, ANKS3, ATMIN, VKORC1, MMP2, CPPED1, HYDIN, HSD17B2, EDC4, TUFM, TPSD1, SNX20, EXOSC6, LUC7L, MT3, FAHD1, GDPD3, ECI1, ACSM2A, IL21R, BMERB1, ERCC4, ZKSCAN2, ZDHHC1, ANKRD11, ATF7IP2, XYLT1, CHST6, SLX4, VPS35, STX1B, RPL3L, NOMO1, UBN1, USP31, SLC7A5, RPUSD1, LYRM1, VPS9D1, PMFBP1, ARMC5, SEPHS2, CARHSP1, KIFC3, WDR59, DDX19B, PKMYT1, ELOB, CIAPIN1, CIAO3, TRAF7, TMED6, ZNF778, FCSK, MMP25, DECR2, PPL, CES3, DYNC1LI2, LDHD, UTP4, MC1R, PKD1L3, METRN, PIEZO1, FBXO31, CES2, C16orf46, RBBP6, CLEC3A, NLRC5, PAM16, IFT38, HAGHL, MT1X, CCNF, KREMEN2, TMC5, RPL13, DCTPP1, ZNF771, BBS2, LONP2, NTHL1, MSRB1, GGA2, KCTD13, SEC14L5, KNOP1, ABCC1, ADAMTS18, COQ9, TERB1, PALB2, PLEKHG4, SYCE1L, MAZ, NOB1, POLR3E, CACNA1H, EMP2, DPEP2, GSPT1, ZNF267, CETP, TMEM208, MPV17L, HSD11B2, ACSM3, ADGRG1, RNF151, MT1F, ARHGDIG, PRSS36, OR2C1, PDIA2, C16orf89, PMM2, CALB2, RNF40, CFAP119, CHTF18, RAB26, CMTR2, HDIP1, CMC2, AP1G1, ZNF785, ABCC6, GLG1, ADAD2, HSF4, SH2B1, SLC9A5, MT1E, KCTD5, ZFHX3, PRM2, CES1, TSNAXIP1, ADCY9, DDX28, APRT, SEZ6L2, BAIAP3, INO80E, ACSF3, EEF2KMT, ZNF500, MYLK3, ERI2, RNF166, PDZD9, NTN3, MEFV, BCAR1, DOK4, CMIP, UNKL, ACSM5, MT1M, SCNN1B, TRAPPC2L, ZP2, NDUFAB1, PGAP6, GFOD2, LRRC36, ADGRG3, RIPOR1, ZNF48, CCP110, IL34, ZNF23, RSPRY1, TSR3, N4BP1, RHBDF1, ATP2A1, TP53TG3B, GNAO1, E4F1, IL4R, CEMP1, MTSS2, SRRM2, MMP15, PSKH1, DCTN5, AXIN1, PSMD7, DHX38, GP2, MAPK8IP3, C16orf95, WWP2, PDP2, FA2H, RHBDL1, TMEM186, PDF, EARS2, ATXN2L, CAPNS2, ZSCAN10, TEDC2, BOLA2, DNAAF8, CTU2, TPSB2, CCDC102A, DEF8, NUBP2, DYNLRB2, PDILT, NDUFB10, CTRB2, ZNF75A, SPNS1, CMTM3, ALDOA, ANKS4B, SYT17, TUBB3, CPNE2, CCDC78, HS3ST2, FOXL1, PRSS41, GRIN2A, NRN1L, RGS11, SLC7A6, PRSS8, PDXDC1, AHSP, CDH8, PIGQ, USP10, TPSG1, RBL2, PRSS21, COX6A2, CHTF8, HS3ST6, TBC1D10B, B3GNT9, ADGRG5, C16orf78, EMC8, HERPUD1, VASN, NAGPA, RRN3, CFDP1, KLHL36, ZNF764, SPG7, THAP11, MRTFB, ZNF469, LAT, MRPL28, ELMO3, CKLF-CMTM1, FBXL19, TNRC6A, CIAO2B, WFDC1, ZG16, JPH3, CYLD, ZNF174, TAT, CLDN9, ABAT, PRSS22, KATNB1, NPIPB3, IRX5, NPRL3, C16orf82, NOMO2, ARL2BP, C16orf96, MT1H, TMEM170A, NQO1, NOD2, DNASE1, MON1B, SHISA9, POLR2C, WDR90, TBC1D24, FTO, SPATA33, MATCAP1, TANGO6, NFATC3, NUTF2, RMI2, GFER, ITFG1, CENPN, TNP2, MTHFSD, AGRP, DCUN1D3, CPNE7, SHCBP1, MCRIP2, DNAJA2, SNN, RHOT2, FBXL16, MVP, MT4, CRYM, NHERF2, CYBA, PLA2G15, UBALD1, BCKDK, HBM, CHST5, FHOD1, MT1G, AKTIP, RABEP2, CCDC154, CDR2, ABCA3, GTF3C1, LCAT, MARVELD3, ORC6, NOXO1, COX4I1, MLKL, ABCC12, NUDT16L1, ASPHD1, AMFR, SOCS1, SYNGR3, EIF3C, CA7, UBE2I, SSTR5, ZFP1, CDH5, GSG1L, TXNDC11, XPO6, USP7, VWA3A, KLHDC4, RPS15A, GPRC5B, THUMPD1, HBA1, SOX8, BCO1, DPEP3, ITGAM, FOXC2, RPS2, BICDL2, ENKD1, PSME3IP1, ORAI3, PDPR, POLR3K, THOC6, ADAT1, PRSS27, GAN, MYH11, CLEC18C, AMDHD2, ABCC11, CNOT1, RRAD, ZNF688, RUSF1, ZNF747, SLX1A, ST3GAL2, ZFPM1, LDAF1, ZFP90, DNASE1L2, LPCAT2, RAB11FIP3, CES4A, AARS1, FBXL8, NUBP1, NDRG4, CDH11, CKLF, ACSM2B, PRR35, TERF2IP, HCFC1R1, CES5A, CDH15, TAOK2, ROGDI, TP53TG3, CLN3, CTRL, CLCN7, SDR42E1, BANP, BCL7C, METTL22, PAGR1, CIBAR2, NUPR1, CMTM2, SNTB2, MPHOSPH6, FLYWCH2, FBRS, IL32, MAF, PRSS54, IGSF6, HAS3, HAGH, PRR14, TMEM114, CHP2, GPT2, SLC38A8, ZNF19, ESRP2, NFAT5, CIITA, HSDL1, SCNN1G, PKD1, NUP93, FLYWCH1, MEAK7, ITGAL, TAF1C, NAE1, KIAA0513, ALG1, OSGIN1, USB1, ZNF423, SPATA2L, TNFRSF17, NHLRC4, ACD, LITAF, STX4, GNPTG, CX3CL1, CNTNAP4, ZNF598, QPRT, ARL6IP1, CDIPT, CLEC18A, GOT2, PARN, CAPN15, COTL1, RANBP10, SLC12A3, ZC3H18, EME2, CMTM4, CFAP20, KCNG4, MAPK3, IRX6, ZNF668, HBA2, NIP7, SPIRE2, SPSB3, PYDC1, SPMIP8, CFAP263, ITGAD, DUS2, DNAH3, IFT140, TLCD3B, NECAB2, CCL17, WDR24, CLDN6, MPG, SALL1, NUDT7, SIAH1, ATXN1L, WFIKKN1, ZNF843, CSNK2A2, NTAN1, ZNRF1, CDK10, HSBP1, MT1B, GREP1, HSD3B7, YPEL3, CDH16, SULT1A4, TFAP4, PHKB, CORO7-PAM16, C1QTNF8, MRPS34, ZNF205, HBQ1, ZCCHC14, CEP20, ZNF821, ZNF629, CD2BP2, KARS1, ATP6V0D1, CNGB1, ZNF689, IQCK, UBFD1, PARD6A, VAC14, MEIOB, CBLN1, E2F4, PLLP, CRISPLD2, NETO2, SLC6A2, GABARAPL2, GPR139, CACNG3, SNRNP25, IL27, TMC7, HPR, TXNL4B, FIMP1, DDX19A, NAA60, APOBR, ZNF213, PAQR4, HBZ, FUS, HMOX2, CHST4, COG4, ZG16B, PRRT2, OR1F1, PHAF1, MOSMO, EXOC3L1, IGFALS, CLMB, CD19, MYL11, ADCY7, ATP6V0C, PTX4, NLRC3, MAP1LC3B, PRM1, COG7, DHODH, GLIS2, BFAR, TP53TG3C, CASKIN1, ZNF200, CA5A, FAM234A, MARF1, SPN, TOX3, LCMT1, SLX1B, UQCC4, NFATC2IP, PYCARD, ACSM1, SMG1, TERF2, TENT4B, RNPS1, RFWD3, CLEC16A, PKD1L2, CTF1, CARMIL2, GINS2, SLC12A4, DOC2A, METTL26, PPP4C, CRAMP1, TBL3, ITGAX, NME3, OGFOD1, ITPRIPL2, HIRIP3, GCSH, CMTM1, OTOA, ANTKMT, ZNF768, RSL1D1, DRC7, DNAJA3, ATP2C2, NUDT21, PRM3, EEF2K, AQP8, FOXF1, TBX6, SLC22A31, DNAAF1, IRF8, EIF3CL, ZNF319, CDIP1, COQ7, PLK1, PABPN1L, DRC4, ERN2, VAT1L, UQCRC2, GDE1, GSE1, LMF1, SULT1A1, SRCAP, TCF25, KRABD5, NOMO3, IRX3, C16orf90, TRADD, DEXI, PGP, METTL9, SNX29, NOL3, PSMB10, STUB1, CLEC18B, PLCG2, GALNS, TMEM219, MBTPS1, CDH3, CORO1A, ZDHHC7, C16orf54, SBK1, SMPD3, GNG13, ZNF263, JMJD8, HP, DPEP1, SRL, VPS35L, ZNF646, CDT1, TEKT5, TRIM72, RPGRIP1L, CTRB1, PRSS53, SLC7A6OS, HEATR3, TNFRSF12A, HS3ST4, NPW, TGFB1I1
Column: NIHMS517488-supplement-5.xlsx-del_genes_annotated_LAML_txt-16p13_2
Caption: to 95 in endometrial cancer; 42% were amplification peaks and 58% were deletion peaks; **Supplementary Table 3**

Genes (1323): VMAC, EIF3G, BCKDHA, ZNF600, KIR2DS4, LONP1, PSG7, ZNF844, ELAVL3, UPF1, MIER2, LENG1, TPM4, PHLDB3, MAG, ISYNA1, CLPTM1, CTU1, RAVER1, OCEL1, GDF15, MPND, ZNF497, TYROBP, RASAL3, KLK7, AP2S1, COPE, ZNF841, C19orf38, WTIP, BEST2, PLD3, RGS9BP, NOTCH3, CCDC8, SUPT5H, ZNF83, ZNF675, NUP62, EPS8L1, ZNF875, ATP8B3, PPP1R14A, MYO9B, ZNF491, ZNF222, MAMSTR, MBD3L2, PGLYRP1, DYRK1B, BABAM1, MBOAT7, ZNF28, ABHD17A, ZNF225, ZNF181, PLPPR2, SAE1, KLK9, ANO8, KCTD15, CLEC17A, ZNF14, PPAN, PNKP, VRK3, HCST, ZNF625, PSG1, C19orf33, RINL, C19orf25, LRG1, UQCR11, TSHZ3, ZSCAN18, FUZ, ZNF226, C19orf81, MED26, OLFM2, ZNF836, ILF3, ZNF709, ZNF837, PDE4A, KLK6, CLPP, SPACA4, ZNF614, RPL18, EFNA2, REX1BD, SYT3, TNFSF9, TBXA2R, ZNF846, ZNF793, NAT14, GNA15, TMEM190, JSRP1, QTRT1, ZNF525, GAMT, ZNF30, UPK1A, ADAMTSL5, ICAM1, RNASEH2A, BRME1, DEDD2, ZNF561, ZNF653, ZNF257, FPR1, ZNF682, CFD, ZNF20, NKG7, FBXW9, KLK1, ZNF229, SIGLEC12, C19orf18, PSG3, SPMAP2, FXYD7, EBI3, AURKC, GRIK5, NDUFA7, SLC27A5, TMEM160, CNFN, ZNF559-ZNF177, CYP2A7, ZNF285, SIGLEC14, ZNF814, ZNF606, SAFB, GZMM, ZNF493, TMEM145, ZNF626, HNRNPM, ADGRE1, ZIM3, MAP2K2, VN1R1, SCAMP4, ZNF44, CNN1, STXBP2, GSK3A, PEPD, PLK5, ZNF180, OR7E24, SLC1A5, ZNF714, KLK4, OR10H5, FBL, ZNF121, IFNL3, BCL2L12, KDELR1, IGFLR1, ZNF382, RAX2, LMNB2, TFPT, LRRC25, CYP2B6, TRIP10, PGLS, ZNF808, DDX39A, C5AR2, NOP53, NFIC, NTF4, FEM1A, ZNF763, ARHGAP33, PPAN-P2RY11, ZNF813, IRF3, CYP4F11, FAM187B, PDCD5, SHD, SWSAP1, MBD3L4, NLRP8, PSMD8, LIM2, KHSRP, CA11, GAPDHS, GPATCH1, MAP3K10, RETN, ATF5, RFX1, GNG8, LGI4, PAK4, RAB11B, SMIM24, PPP1R12C, GALP, C19orf73, CYP4F8, MEIS3, NFKBIB, ZNF90, FBXO27, RASGRP4, BCAM, TMEM259, LAIR2, DHDH, PNPLA6, OPA3, ERCC1, ZNF677, LILRB2, EXOSC5, CSNK1G2, KCNJ14, PVR, KIR2DL1, OR7G3, ZNF350, DENND1C, NAPA, PLVAP, PSG2, KLK14, LSM4, MEF2B, PPP1R37, RPS11, ZNF667, ZNF615, LGALS13, SYT5, URI1, DDA1, ZNF700, LSM14A, PLEKHA4, PLA2G4C, COMP, KIR3DL1, ZBTB7A, ELAVL1, ZNF540, SBNO2, B3GNT3, DNMT1, CDC37, CLEC4M, TNNT1, UBL5, ZNF878, LILRA6, OAZ1, USP29, MYO1F, NR2C2AP, UNC13A, GRAMD1A, U2AF2, MEX3D, CGB5, MYDGF, RYR1, ARHGEF1, LGALS14, FARSA, IGFL4, REEP6, FXYD3, TARM1, PSENEN, DPP9, STRN4, CDKN2D, FUT1, ECSIT, LYPD3, PSG5, ZNF548, SYCE2, TYK2, PRKD2, TMIGD2, TOMM40, SERTAD1, LRFN3, ANKRD24, ZNF649, OR7G2, LYL1, ZNF571, GIPR, KLF2, TINCR, DIRAS1, BCL3, CLASRP, RAB8A, POLRMT, DNAJB1, NUDT19, MAST1, ANGPTL4, ZNF414, DPRX, KLK2, HOOK2, ADGRE2, EPN1, PIK3R2, SIGLEC10, PTPRS, OR7A17, CEP89, CYP4F12, NLRP2, SHC2, GPR4, RFPL4A, SIGLECL1, RFX2, FXYD5, GRIN3B, LIN7B, CCDC9, PPP5C, CBLC, NCCRP1, CLEC4G, MAN2B1, TMEM147, WIZ, ZNF546, IER2, KCNN4, LRRC8E, PRDX2, SARS2, SLC25A42, VAV1, TICAM1, ZNF404, LIN37, CYTH2, PLAUR, ZNF737, CLDND2, SMG9, ODAD1, ASF1B, UBE2M, TMEM86B, PRAM1, CCL25, AP1M2, MICOS13, OR4F17, RAD23A, WDR83OS, SPACA6, MED25, TM6SF2, UBE2S, ZNF799, CD79A, NXNL1, NDUFA13, ZNF317, ZNF304, TNNI3, PALM, ZNF880, ZNF780B, ARMC6, SIPA1L3, LSM7, TEAD2, ZSCAN1, RFXANK, SPTBN4, STAP2, CYP2S1, TMEM238, GARIN5A, ZNF551, ZNF527, ZNF610, APC2, MKNK2, SPINT2, PPP1R13L, PRRG2, ERF, CERS1, YIF1B, GTF2F1, IL11, MBD3L1, CEACAM4, SLC39A3, DDX49, MYH14, FCGRT, DMKN, NIBAN3, IRGQ, ADGRL1, LGALS7B, ELSPBP1, CCDC61, HAUS8, BICRA, THAP8, DAZAP1, IZUMO1, CILP2, HNRNPUL1, CASP14, ARID3A, ZNF587B, ZNF461, LILRA2, F2RL3, ZNF578, CEACAM1, SNRPD2, EEF2, TEKTIP1, ZNF850, GARIN5B, KLK3, PIN1, KLF1, NOSIP, IL12RB1, TMED1, PRTN3, CTXN1, RAB3D, RCN3, LIPE, COQ8B, KLK8, HSD11B1L, ZNF69, RANBP3, POLD1, STX10, OR7A10, ARHGEF18, GADD45GIP1, NFIX, COX6B2, APBA3, FGF22, ARRDC5, KIR3DL2, ZNF428, SAFB2, ZNF676, ZNF541, ALKBH6, YIPF2, NDUFS7, ZNF45, OR7C1, ANGPTL6, ZNF547, ZNF296, OR7C2, TEX101, PNMA8B, SPC24, ZNF136, TNFSF14, IQCN, RPS16, FFAR1, ELL, CRLF1, NOVA2, ZNF431, SULT2A1, RTN2, FCAR, ZNF420, GET3, CYP4F22, SELENOW, SIGLEC6, RHPN2, A1BG, ZNF17, CHAF1A, ZNF426, PAF1, ZNF302, PRPF31, EPOR, ZNF175, BST2, ZNF611, FGF21, KLHL26, SGTA, NR2F6, LINGO3, ERICH4, ZNF345, R3HDM4, LILRB4, ZNF765, MUC16, DUXA, CKM, PLPPR3, TMEM205, C3, TMEM221, SERTAD3, CACNA1A, ABHD8, ZNF460, NAPSA, POU2F2, NUMBL, PTH2, CPT1C, SLC25A23, NDUFB7, SIGLEC8, ZNF8, UBXN6, IFNL2, ATCAY, ZNF71, FCGBP, PLEKHG2, ZNF536, RABAC1, DHX34, EMP3, COLGALT1, FXYD1, SHANK1, ZNF443, KANK3, SLC6A16, CIC, POP4, ZNF429, CEACAM21, SLC27A1, GEMIN7, ZNF580, ZNF784, ZNF569, PPP6R1, KRI1, SEMA6B, PPP1R15A, KIR2DL4, SLC25A41, MIA, MRPL34, ZNF599, TIPE1, YJEFN3, OR7D4, ABCA7, NTN5, CYP4F3, MBD3, LYPD4, ZNF419, CAPS, ZNF568, DACT3, NANOS2, TEKTL1, NPHS1, TMEM150B, SLC35E1, TTC9B, SUGP1, DUS3L, DOHH, KLK11, MYBPC2, FPR2, ZNF829, ADAMTS10, NACC1, SNRPA, ARRDC2, SNAPC2, ACP5, RPS28, HAUS5, DKKL1, KLK10, SAMD1, MAU2, NLRP7, PPM1N, PRR19, GIPC1, ZNF528, IRGC, ZNF570, C5AR1, NMRK2, CNOT3, RAB3A, VSIG10L, MRPL4, ZBTB32, TJP3, MAP2K7, GRWD1, SPIB, ZNF468, CACTIN, ZIM2, HPN, CIRBP, KIR3DL3, PDE4C, EML2, FOXA3, ZNF446, MLLT1, HIPK4, C19orf44, ELOF1, FKBP8, MARK4, MPV17L2, ZNF543, C19orf12, RPL13A, ZNF773, ZNF726, PSMC4, EMC10, SNRNP70, SSC5D, IGLON5, APLP1, PRR12, CARD8, CLC, ACTN4, S1PR4, WDR83, PGLYRP2, ONECUT3, CD177, VN1R4, EGLN2, XAB2, GRIN2D, MRPS12, PLEKHF1, USF2, SCAF1, FBN3, ZNF665, ZNF154, SIN3B, ZNF835, FLT3LG, ZNF776, SLC17A7, KANK2, PLIN4, ALKBH7, SCGB2B2, KXD1, SHISA7, LSR, AKT1S1, CELF5, LEUTX, HIF3A, KISS1R, LRFN1, DNAAF3, DHPS, SAMD4B, ZNF234, CHST8, KCNC3, ARHGAP35, ZNF562, GPX4, NRTN, ZNF587, ERVV-2, MADCAM1, TRAPPC5, ZNF440, NDUFA11, ZNF576, ZNF284, COX7A1, XRCC1, ZNF628, ZNF780A, SLC44A2, POLR1G, ZC3H4, RGL3, ZSCAN22, TMPRSS9, ZNF549, CEACAM19, SACK1E, TRMT1, PEG3, ZNF724, YJU2B, SUGP2, SF3A2, APOC1, CEACAM16, ZNF557, ZNF791, ZNF230, EPHX3, ZSCAN5B, ZNF266, UQCRFS1, PCP2, CCNP, ACTL9, CBARP, PTGER1, LGALS4, MAST3, GIPC3, GNA11, ACTMAP, RAB4B, PIAS4, BCAT2, NANOS3, AKAP8L, EHD2, ZNF699, ZNF418, LGALS7, ZSCAN5A, CHERP, TRPM4, ZNF613, PRR22, FOSB, CALM3, NCLN, SRRM5, JUNB, NCR1, CLEC11A, ZNF227, FBXO17, ZNF224, KLK5, ZNF93, LILRB5, SIX5, ZIK1, PKN1, NWD1, TPGS1, VASP, SYNGR4, ZNF283, IZUMO2, GMIP, ZNF772, ZNF57, PRSS57, SYMPK, FUT3, ZFP28, ZNF160, ZNF766, SYDE1, YJU2, IRF2BP1, DLL3, KLF16, ZNF787, PTGIR, SELENOV, IGFL1, KRTDAP, POLR2I, ZFP30, ZNF575, CALR3, ZNF581, TRIR, GMFG, HAMP, MYADM, ATG4D, CHMP2A, MED16, PSG11, ZNF577, ZNF845, ARHGAP45, RPL18A, BLVRB, PALM3, ZNF681, TNPO2, ZNF100, ATP4A, ACP4, PTPRH, TSSK6, JAK3, ZNF416, APOC2, ZBTB45, CERS4, HCN2, CEACAM8, GPR108, RPS5, FAM32A, ITPKC, LAIR1, MAP1S, DAND5, TCF3, ZNF415, MBD3L3, OR2Z1, CGB8, NKPD1, PLIN3, EID2, FBXL12, ZNF101, FKRP, ACSBG2, ZNF790, ZNF573, OR10H2, TECR, DMAC2, GNG7, RLN3, ZNF135, ZNF358, SHFL, ZNF524, ZNF616, ZNF99, ZNF574, IL27RA, CDC42EP5, LDLR, MFSD12, ZNF816-ZNF321P, ZNF98, OSCAR, RPSA2, FDX2, RBM42, CD37, IGFL2, LIG1, ELANE, MCOLN1, SIGLEC9, ZNF671, PDCD2L, ZSCAN4, LTBP4, TLE6, ZNF582, LRRC4B, GP6, MAP4K1, ETFB, CYP4F2, LHB, SIGLEC11, MBD3L5, MATK, LPAR2, KIRREL2, HRC, USHBP1, ZNF254, SIGLEC7, ZNF233, MRI1, CCDC97, HACL2, SAXO5, ALDH16A1, LILRA5, BSG, CYP2A6, OR10H1, ZNF43, DMPK, SLC7A10, PEAK3, RUVBL2, ZNF264, ZNF708, ZNF433, CLIP3, ZFP82, ATP13A1, KLC3, ZNF584, OR1M1, TIMM50, NLRP11, RNF126, ZNF816, CEACAM18, WDR87, ZNF552, EPS15L1, ODAD3, BAX, RRAS, ZNF473, ECH1, BSPH1, ZNF430, CRX, PEX11G, PSPN, KLK15, TULP2, OR10H4, GADD45B, ZNF444, SYNE4, CACNG8, CGB7, ZNF529, FTL, ATP5F1D, ZNF556, FSD1, CNN2, PTOV1, KLK13, PIP5K1C, ZNF329, KIR2DL3, TMEM91, PLEKHJ1, POLR2E, PRKACA, SCN1B, LGALS16, INAFM1, NLRP5, OR7A5, ERVV-1, RASIP1, ZFP14, ZNF235, PNMA8A, ZNF579, ZNF567, NECTIN2, ZNF256, SMIM7, MRPL54, NFKBID, CADM4, CXCL17, ZNF260, PSG9, FAAP24, ZNF333, ZNF607, GPR32, MISP, TGFB1, TMC4, WDR18, AP1M1, CEACAM5, TTYH1, EXOC3L2, KCNK6, ZNF805, VSTM2B, BBC3, BLOC1S3, CREB3L3, ZNF526, ANKLE1, CATSPERG, NPAS1, CAMSAP3, SPRED3, SLC8A2, OR7D2, CEBPG, ZNF507, APOE, ZNF432, SSBP4, HSD17B14, PLIN5, CEACAM20, RPS9, GDF1, C19orf53, ZNF442, IGSF23, ZNF347, C19orf47, AKAP8, ZGLP1, TSKS, ADGRE3, ZNF506, ZNF211, ZNF823, ACER1, CD70, PGPEP1, PAFAH1B3, SYCN, ZNF565, TSLIG3C, ZNRF4, SHKBP1, GARRE1, TSPAN16, KLK12, CEACAM7, IL4I1, CEACAM6, IFI30, ZNF554, FAM174C, PET100, ZNF91, U2AF1L4, ZNF583, ICAM4, CC2D1A, SLC5A5, GPI, CGB1, HOMER3, COL5A3, KCNN1, PSG6, ZNF560, APOC4, FSTL3, EIF3K, ZNF564, ICAM5, BORCS8, LENG8, CGB2, GATAD2A, ZNF585A, HNRNPL, PRODH2, KCNA7, GYS1, FCHO1, ZNF865, HMG20B, TIMM13, RPS19, CRB3, OR1I1, HAS1, INSR, ZNF490, FIZ1, CIMAP1D, ZNF555, ADAT3, CABP5, ZNF534, ANKRD27, HSPB6, PBX4, ZNF320, GCDH, SH2D3A, B9D2, TMEM59L, PTBP1, HAPLN4, S1PR2, SH3GL1, DOCK6, LYPD5, PROSER3, TMEM161A, FCER2, ZFR2, ZNF558, AP3D1, CACNG7, ZNF439, ZNF627, FUT2, PRKCG, TLE5, KPTN, TMEM143, ZNF331, AMH, ZNF441, NLRP13, P2RY11, FZR1, OR7G1, CPAMD8, DAPK3, ANGPTL8, BTBD2, PIH1D1, ZNF544, RSPH6A, TIMM44, ZNF701, MEGF8, ZNF112, ZNF470, IFNL1, ZNF417, ZNF566, ZNF134, ICAM3, ATP1A3, CEACAM3, NUCB1, LILRB3, RPL36, PPFIA3, ZNF274, VN1R2, VSTM1, COX6B1, TBC1D17, ASPDH, ETHE1, SLC1A6, C2CD4C, UBA2, ZNF253, ACP7, PRX, CD33, MZF1, TMEM38A, ZNF480, MVB12A, MOB3A, FBXO46, TIMM29, EID2B, WDR88, SIGLEC5, THOP1, LILRB1, ZNF550, LENG9, PODNL1, PCSK4, AZU1, ZNF223, ZNF729, DBP, ZNF324, ZNF114, CCDC106, PLPP2, ZNF585B, KASH5, RDH8, FUT6, NLRP4, TBCB, DPY19L3, IGFL3, CD22, ZNF792, ZNF221, RELB, AXL, ZFP36, QPCTL, CAPNS1, CRTC1, PSG4, ZNF761, BORCS8-MEF2B, NLRP12, NCAN, TSEN34, LILRA1, CYP2F1, SPHK2, FPR3, CATSPERD, IZUMO4, ZNF563, DCAF15, CCDC124, CD320, ZNF749, MYPOP, OR10H3, SBSN, WDR62, JUND, ZNF155, ZNF208, RTBDN, ZNF177, REXO1, TRAPPC6A, GTPBP3, HSH2D, LRP3, ZNF324B, USE1, MCEMP1, SIGLEC16, EVI5L, ZNF77, ZNF486, CALR, ZNF492, UBA52, PRKCSH, SPPL2B, CD209, SBK3, B3GNT8, DMRTC2, PSG8, INSL3, GGN, CCDC159, ETV2, DNASE2, RPS15, MIDN, LILRA3, CAPN12, ZNF586, LMTK3, ZNF738, RPL28, CACNG6, CIB3, DNM2, NLRP9, DMWD, FFAR2, ZNF383, ZNF471, ZNF146, CYP2A13, ZNF559, JOSD2, ISOC2, AP2A1, ZSWIM4, SBK2, HSPBP1, ADM5, SULT2B1, FUT5, S1PR5, SLC7A9, ZNF85, CDC34, ZNF530, NDUFA3, BRSK1, FFAR3, TLE2, TUBB4A, LILRA4, SDHAF1, RDH13
Column: NIHMS517488-supplement-5.xlsx-del_genes_annotated_LAML_txt-19p13_3
Caption: to 95 in endometrial cancer; 42% were amplification peaks and 58% were deletion peaks; **Supplementary Table 3**

Genes (37): IGSF3, OLFML3, SYT6, RSBN1, AMPD1, TSPAN2, CD101, PHTF1, CD58, MAB21L3, HIPK1, VANGL1, ATP1A1, SPAG17, BCAS2, CASQ2, VTCN1, PTGFRN, SIKE1, MAN1A2, PTPN22, SYCP1, NHLH2, GDAP2, CSDE1, TTF2, BCL2L15, TENT5C, WDR3, TSHB, AP4B1, SLC22A15, CD2, DCLRE1B, NGF, TRIM45, DENND2C
Column: NIHMS517488-supplement-5.xlsx-del_genes_annotated_LUAD_txt-1p13_1
Caption: to 95 in endometrial cancer; 42% were amplification peaks and 58% were deletion peaks; **Supplementary Table 3**

Genes (40): SORBS2, CENPU, TRIML1, FAM149A, ENPP6, LRP2BP, CYP4V2, DUX4, AGA, TRIML2, CDKN2AIP, TRAPPC11, CASP3, STOX2, DCTD, RWDD4, CLDN24, MTNR1A, NEIL3, HELT, FRG1, KLKB1, SLC25A4, CFAP97, ACSL1, CFAP96, UFSP2, IRF2, CLDN22, PRIMPOL, TLR3, F11, CCDC110, ZFP42, ANKRD37, PDLIM3, FRG2, WWC2, VEGFC, SNX25
Column: NIHMS517488-supplement-5.xlsx-del_genes_annotated_LUAD_txt-4q35_1
Caption: to 95 in endometrial cancer; 42% were amplification peaks and 58% were deletion peaks; **Supplementary Table 3**

Genes (34): SBF1, CPT1B, TRABD, RABL2B, SCO2, CHKB, MIOX, ACR, PLXNB2, MAPK8IP2, ADM2, ALG12, IL17REL, KLHDC7B, CIMAP1B, SHANK3, MAPK12, SYCE3, NCAPH2, TAFA5, MLC1, PANX2, TYMP, ARSA, ZBED4, MAPK11, TUBGCP6, DENND6B, PIM3, PPP6R2, SELENOO, LMF2, CRELD2, MOV10L1
Column: NIHMS517488-supplement-5.xlsx-del_genes_annotated_LUAD_txt-22q13_32; NIHMS517488-supplement-5.xlsx-del_genes_annotated_OV_txt-22q13_32; NIHMS517488-supplement-5.xlsx-del_genes_annotated_UCEC_txt-22q13_32
Caption: to 95 in endometrial cancer; 42% were amplification peaks and 58% were deletion peaks; **Supplementary Table 3**

Genes (216): OR10G8, JAML, NXPE1, CLDN25, TRIM29, SCN2B, SIAE, SIK3, ZBTB44, CRYAB, SCN3B, NLRX1, OR10G9, HYOU1, USP28, GRIK4, DDX6, SIRAL1, TIRAP, ARCN1, TMPRSS13, ADAMTS8, NXPE4, TBCEL, OR8G1, VSIG2, OR10G7, SIK2, POU2AF3, CEP164, APOA1, ZBTB16, DDX25, UPK2, DLAT, ARHGEF12, NCAM1, OR8D1, PAFAH1B2, OR8D4, CLMP, ZC3H12C, ROBO3, KIRREL3, THY1, OR8B2, PATE4, RDX, BSX, ADAMTS15, SRPRA, OR10S1, ETS1, OR8B12, TAGLN, VPS11, TMEM45B, SLC37A2, ARHGAP32, HTR3A, PATE2, ANKK1, PPP2R1B, HSPA8, ARHGAP20, PATE3, APOA4, PIH1D2, BCL9L, C11orf52, RNF26, PTS, ZPR1, HEPACAM, HINFP, SIDT2, PATE1, OR6X1, NHERF4, NRGN, OR8B3, TMEM25, SPA17, RNF214, SORL1, C11orf87, PKNOX2, CFAP68, MCAM, ZW10, IFT46, ACRV1, FYRD1, HSPB2, APOC3, CD3D, C1QTNF5, TECTA, CADM1, ATP5MG, DRC12, FXYD2, TMEM225, HOATZ, CD3E, BLID, OR8A1, ZNF202, SLC37A4, EI24, FDXACB1, LAYN, TMPRSS5, POU2AF2, TREH, C2CD2L, REXO2, BACE1, IL18, GLB1L2, NNMT, PLET1, FOXRED1, RBM7, GRAMD1B, SPATA19, SC5D, ACAD8, FEZ1, TEX12, CDON, OR6T1, NXPE2, KCNJ5, USP2, GLB1L3, HMBS, ESAM, PHLDB1, DRD2, RPS25, BTG4, OR8B8, VPS26B, OR8D2, PANX3, SDHD, FXYD6-FXYD2, BCO2, TTC36, B3GAT1, KCNJ1, HEPN1, MPZL3, ST14, JAM3, NFRKB, TIMM8B, OR4D5, JHY, OR10G4, FOXR1, DIXDC1, NECTIN1, PCSK7, CENATAC, NCAPD3, SCN4B, OR6M1, FDX1, APOA5, BUD13, DCPS, TTC12, FXYD6, POU2F3, IGSF9B, TMPRSS4, UBE4A, CXCR5, POU2AF1, OR8G5, MPZL2, APLP2, ST3GAL4, HYLS1, TRAPPC4, SNX19, ALG9, TP53AIP1, UBASH3B, THYN1, TMEM218, OAF, DSCAML1, CD3G, CBL, RPUSD4, BARX2, FLI1, CRTAM, ROBO4, TLCD5, CCDC15, CHEK1, DPAGT1, OR8B4, PUS3, HTR3B, MSANTD2, NKAPD1, C11orf71, STT3A, IL10RA, VWA5A, H2AX
Column: NIHMS517488-supplement-5.xlsx-del_genes_annotated_LUAD_txt-11q25
Caption: to 95 in endometrial cancer; 42% were amplification peaks and 58% were deletion peaks; **Supplementary Table 3**

Genes (292): WDTC1, PLA2G5, IFI6, PRAMEF17, VAMP3, UBXN11, MAD2L2, SFN, CROCC, PLEKHM2, NBPF3, AHDC1, PIK3CD, NR0B2, DNAJC16, PAQR7, UBXN10, MAN1C1, RUNX3, PLA2G2A, CDA, C1QA, PLA2G2F, FUCA1, AADACL4, MYOM3, MTFR1L, PRAMEF19, CTRC, C1QC, SZRD1, CA6, HTR1D, UBE4B, IFFO2, TAS1R2, PRAMEF20, SLC9A1, ZNF593, DDI2, TCEA3, KAZN, H6PD, YTHDF2, SRSF4, MFAP2, FHAD1, CEP85, USP48, LYPLA2, NPPB, PLOD1, RBP7, KLHDC7A, FBXO6, NECAP2, RHD, LDLRAD2, RSRP1, MATN1, WNT4, MFN2, EXTL1, CORT, ZDHHC18, TMEM222, ACTL8, FBXO2, PADI3, TARDBP, UBIAD1, NCMAP, EPHA8, CLSTN1, STMN1, GALE, CLCNKA, SPATA21, CASP9, MUL1, WASF2, UQCRHL, CATSPER4, HSPG2, SH3BGRL3, SLC45A1, TMEM201, SRSF10, TENT5B, FAM110D, PRAMEF4, TMEM200B, IGSF21, HMGN2, RPS6KA1, MICOS10-NBL1, EMC1, SRRM1, THEMIS2, LRRC38, FBXO44, ATP5IF1, ELOA, NBPF1, PIGV, PAX7, LIN28A, VPS13D, AKR7A2, SMPDL3B, ENO1, NMNAT1, SPSB1, TNFRSF1B, PITHD1, UTS2, ZBTB17, FAM43B, UBR4, PRAMEF14, LDLRAP1, TAF12, DDOST, SH2D5, GMEB1, TMCO4, MAP3K6, PRAMEF1, CNKSR1, STPG1, EYA3, CELA2A, RAB42, RCAN3, NUDC, CAMK2N1, LUZP1, OTUD3, RAP1GAP, SYF2, KIF1B, TMEM50A, AADACL3, CD164L2, ARHGEF19, ASAP3, TNFRSF8, PRAMEF15, DISP3, DFFA, CRYBG2, EPHA2, SESN2, CTNNBIP1, TRNAU1AP, ERRFI1, PRAMEF9, PADI6, KIF17, CELA3B, SLC25A34, MASP2, E2F2, GPR3, AGTRAP, SRARP, CNR2, AKR7L, PNRC2, PTAFR, CLCNKB, HTR6, IL22RA1, PADI2, AUNIP, CDC42, PPP1R8, VWA5B1, EXOSC10, RCC2, DRAXIN, ZNF683, ARHGEF10L, NPPA, FAM131C, MTOR, MED18, PRAMEF5, PLA2G2E, CLCN6, TRIM63, ANGPTL7, SRM, GPN2, ZBTB40, RPL11, FAM76A, KDF1, FGR, LZIC, PRAMEF10, ALPL, PINK1, GPATCH3, PRAMEF7, SYTL1, PRAMEF6, RNF186, PDPN, PAFAH2, GPR157, DHDDS, ZNF436, SPEN, PRAMEF8, CPLANE2, PHACTR4, PLA2G2D, CELA2B, AKR7A3, FBXO42, OPRD1, FCN3, LAPTM5, SLC30A2, PGD, HP1BP3, PRAMEF13, XKR8, SELENON, HNRNPCL1, ECE1, PADI4, AGMAT, ATP13A2, CASZ1, TNFRSF9, KIAA2013, SLC25A33, EIF4G3, HMGCL, TMEM51, RHCE, SLC2A5, ALDH4A1, MRTO4, TMEM82, PRAMEF12, MICOS10, PRAMEF2, CFAP107, GRHL3, SDHB, PRAMEF11, CAPZB, PDIK1L, EPB41, PEX14, CELA3A, CD52, PER3, HSPB7, SLC66A1, DHRS3, PRAMEF22, PARK7, FBLIM1, SLC2A7, C1QB, MACO1, PADI1, CLIC4, STX12, TRNP1, HNRNPR, CENPS-CORT, MTHFR, PTPRU, IFNLR1, MECR, EPHB2, RPA2, EFHD2, CIROZ, NIPAL3, PLA2G2C, RERE, MIIP, NBL1, RCC1, ID3, DNAJC8
Column: NIHMS517488-supplement-5.xlsx-del_genes_annotated_LUAD_txt-1p36_13
Caption: to 95 in endometrial cancer; 42% were amplification peaks and 58% were deletion peaks; **Supplementary Table 3**

Genes (19): PLD4, CRIP2, JAG2, MTA1, CEP170B, TEDC1, NUDT14, TMEM121, GPR132, SIVA1, CDCA4, BRF1, AHNAK2, TEX22, BTBD6, ZBTB42, PACS2, CRIP1, CLBA1
Column: NIHMS517488-supplement-5.xlsx-del_genes_annotated_LUAD_txt-14q32_33
Caption: to 95 in endometrial cancer; 42% were amplification peaks and 58% were deletion peaks; **Supplementary Table 3**

Genes (87): PLEKHA4, C19orf73, PPP1R15A, RUVBL2, FUT2, KCNA7, NTF4, ODAD1, NUCB1, TULP2, KDELR1, TEAD2, BAX, CD37, CARD8, SPACA4, IZUMO1, KASH5, CABP5, IRF3, NOSIP, KCNJ14, BSPH1, RPL18, ELSPBP1, CGB1, SLC17A7, LIG1, DBP, TMEM143, LMTK3, RASIP1, GYS1, BCAT2, EHD2, RCN3, BCL2L12, SYNGR4, CGB5, FCGRT, CRX, RRAS, FUT1, CGB8, RPS11, SLC6A16, ALDH16A1, SNRNP70, FTL, FLT3LG, CYTH2, LIN7B, DHDH, PLA2G4C, ADM5, PRR12, RPL13A, CA11, BICRA, SACK1E, HRC, FGF21, SPHK2, PPFIA3, PIH1D1, LHB, SCAF1, HSD17B14, CGB2, GRIN2D, DKKL1, NTN5, NOP53, AP2A1, CPT1C, SULT2B1, EMP3, ZNF114, PRRG2, SULT2A1, GRWD1, MAMSTR, PTH2, TRPM4, TSKS, CGB7, SELENOW
Column: NIHMS517488-supplement-5.xlsx-del_genes_annotated_LUAD_txt-19q13_33
Caption: to 95 in endometrial cancer; 42% were amplification peaks and 58% were deletion peaks; **Supplementary Table 3**

Paper: PMC3966983 (part 9 of 12)
